Paper: PMC12246422
Source: Rummagene, which extracts columns of genes from supplementary tables. Genes are given as human symbols even where the study used another organism, and not in the table's order.

Column: 41467_2025_61759_MOESM1_ESM.pdf-0-AKT1
Genes (39): TRIM28, CAMK2D, ATR, PIK3C3, PI4KA, PI4K2A, PRKCD, CAMK2G, PIK3CA, CHEK1, PIK3C2A, CDC42BPB, ATM, PKN2, RIOK2, BRD4, PKN1, BCKDK, PRKACA, STK38L, MARK1, RPS6KA4, PRKCA, CHEK2, RPS6KA3, STK38, MTOR, RPS6KB1, TRRAP, BRD2, ROCK1, RPS6KA1, LATS1, PRKDC, DAPK3, PI4K2B, PRKACB, ROCK2, STK32C

Column: 41467_2025_61759_MOESM1_ESM.pdf-0-CSNK1A1
Genes (41): CLK3, CDK4, CDK14, SRPK1, CDK9, CLK2, CDK1, CDK16, GSK3A, CDK6, CSNK1G2, CDK19, CDK13, CDK12, MAPK8, CSNK1E, CDK17, CDK5, CDK10, CSNK2A2, DYRK1A, CLK1, CDK8, MAPK14, MAPK6, GSK3B, MAPK15, MAPK1, CSNK1G3, MAPK9, VRK2, HIPK2, CDK7, CSNK1G1, CSNK1D, MAPK3, CDKL5, DYRK2, CLK4, CDK2, NLK

Column: 41467_2025_61759_MOESM1_ESM.pdf-0-AAK1
Genes (39): MAP2K3, STK35, CDC7, MAP2K2, EIF2AK2, NEK1, GAK, AURKB, NEK9, TBK1, STK16, PLK4, BUB1, CHUK, AURKA, TP53RK, MAP2K5, BMP2K, TLK2, WEE1, MAP3K1, TTK, PKMYT1, MAP3K3, IKBKB, MAP3K2, NEK3, EIF2AK1, MAP2K4, PIK3R4, EIF2AK3, ULK3, MAP3K4, ERN1, NEK2, MAP2K1, POMK, EIF2AK4, PLK1

Column: 41467_2025_61759_MOESM1_ESM.pdf-0-ABL1
Genes (41): AXL, TNK2, ABL2, DDR1, IGF1R, EPHB4, MAP3K21, MET, SRC, CSK, RIPK2, INSR, EPHA7, MAP3K11, ILK, FGFR1, ACVR1, FYN, TEC, EPHA4, ACVR2A, PTK2B, IRAK4, TYK2, YES1, EPHA2, TYRO3, EGFR, LIMK1, BMPR2, ACVR1B, BMPR1A, BRAF, LIMK2, JAK1, PTK2, IRAK1, LYN, EPHB2, FER, BMPR1B

Column: 41467_2025_61759_MOESM3_ESM.xlsb-Results-Unnamed_2
Genes (266): TNK2, STK25, TEK, FGR, LIMK2, SRMS, MAP2K7, DAPK2, KIT, HIPK4, MAP3K9, CLK3, CSNK1G1, WNK1, PTK2, ULK2, GRK7, NEK7, MST1R, PAK2, MAPK15, FRK, BLK, LRRK2, TTBK1, MYLK2, MAP3K5, BMX, MAPKAPK2, STK33, EPHB4, MARK4, ACVRL1, TGFBR2, AXL, PIM2, NEK2, SIK1, TYK2, SGK2, INSR, TNK1, MAPK10, TBK1, ROCK1, VRK2, FLT4, MARK3, MAP3K20, MTOR, PKMYT1, DAPK1, NEK3, EPHA7, STK3, TYRO3, NEK9, CAMK1D, TSSK1B, AKT2, EPHA3, MAP2K1, MAPK8, DYRK2, DYRK1A, VRK1, SIK3, WNK3, PRKG2, NEK11, MARK2, CDC42BPA, IGF1R, CAMK2B, DSTYK, RET, MAPK13, MASTL, PRKCA, RIPK2, STK24, RPS6KA2, WNK2, ALK, SGK1, FES, NUAK2, HIPK3, ROCK2, NLK, MAPK7, PLK1, EPHA2, PASK, MAP4K5, PDK1, CAMK2D, CLK1, STK17A, CDC42BPB, PKN3, SIK2, NTRK1, MAP4K2, BMPR1A, PRKX, GRK2, GRK4, FLT1, RPS6KB2, MYLK3, MAPK9, GRK6, MAP3K21, PTK6, MUSK, CSK, DMPK, MAP3K10, ITK, ZAP70, ACVR1, MELK, BRAF, MAPK3, STK16, SRPK1, TEC, EPHA6, WEE1, PHKG2, BTK, SRPK2, PHKG1, BMPR1B, CLK4, EPHB2, MAP3K2, RIPK4, PTK2B, TGFBR1, PAK6, IRAK4, RPS6KA6, PLK2, DAPK3, RPS6KA1, PRKCG, DDR2, BRSK1, DYRK1B, SYK, PRKG1, AKT1, SGK3, FGFR2, LYN, MKNK2, RPS6KA4, EGFR, PAK3, CAMK2G, FGFR1, FGFR4, FYN, PRKD2, LIMK1, PBK, NTRK2, EEF2K, NEK1, SLK, MAP4K4, MERTK, CAMK4, TTK, ACVR2A, TXK, MYLK, RPS6KA3, EPHA8, MAPK1, EIF2AK1, PAK1, CAMK2A, ERBB2, MAP3K1, RPS6KB1, ACVR1B, SRPK3, GRK5, MET, AKT3, IRAK1, CLK2, HCK, PIM3, TTBK2, JAK1, FER, LCK, NEK4, JAK3, TAOK2, HIPK1, TAOK3, EIF2AK2, EPHA4, BUB1B, CHEK1, ROS1, HIPK2, MAP2K4, MINK1, PAK5, BRSK2, LTK, INSRR, CSF1R, MATK, NUAK1, FGFR3, EPHA5, RPS6KA5, MAPKAPK5, EPHB1, MAP3K3, KDR, FLT3, STK26, JAK2, MAP2K5, MAP3K11, EIF2AK3, EPHA1, MST1, PKN2, MAPKAPK3, EPHB3, ERBB4, PLK3, DCLK2, PAK4, SRC, MKNK1, CAMKK1, PRKDC, TSSK2, CHEK2, DYRK4, PIM1, GRK3, MARK1, STK39, HASPIN, ACVR2B, ABL2, NEK6, DYRK3, CAMKK2, MAP2K2, PLK4, TLK1, NTRK3, TLK2, ABL1

Column: 41467_2025_61759_MOESM3_ESM.xlsb-Assay_conditions-Unnamed_2
Genes (265): TSSK1B, CSF1R, EPHB3, RPS6KA4, TEK, EPHA4, MKNK1, STK16, NEK1, PIM2, FGFR2, BLK, MINK1, LRRK2, CDC42BPB, MAP3K11, HIPK2, IGF1R, EGFR, ZAP70, SIK3, PKN3, LYN, EPHB2, SGK3, ABL1, PIM1, SRPK2, MATK, EPHA3, PLK4, FGFR3, PASK, SRMS, RPS6KA5, TNK1, CAMK2D, GRK5, MAP3K3, TTBK2, DCLK2, STK33, NEK9, MAPKAPK2, NTRK2, RPS6KA1, RIPK4, INSR, DAPK1, MAPK13, LIMK1, CAMK2B, PIM3, BRAF, MAP4K5, AKT2, MST1R, MERTK, CSNK1G1, ALK, TTBK1, TGFBR2, MARK2, MYLK3, FLT1, BUB1B, SGK1, ROS1, NLK, NEK2, TLK1, PDK1, RPS6KB1, ROCK2, RIPK2, TAOK3, LCK, PRKD2, PRKG1, MAPKAPK3, BRSK1, ITK, STK3, ERBB4, VRK2, DMPK, TBK1, MAPK15, MAP3K9, SRC, MAP3K2, EIF2AK1, ROCK1, ACVR2A, STK17A, EPHA6, TNK2, MAPK7, EPHB4, RPS6KA6, CLK1, EIF2AK2, HASPIN, LTK, MAP2K5, CAMKK2, JAK1, CAMK4, WNK3, ACVR1, CLK4, WEE1, NEK7, RPS6KA2, IRAK1, STK25, PTK2, NEK3, SLK, GRK2, AKT1, NEK4, DAPK2, DYRK4, RPS6KA3, RET, PHKG1, INSRR, MAPKAPK5, EPHA5, SRPK1, GRK6, MYLK, ERBB2, AXL, PLK1, CLK2, FRK, CAMK1D, MET, WNK1, PHKG2, MAPK9, PRKCA, CAMKK1, WNK2, TAOK2, TYK2, MASTL, PKMYT1, BMPR1B, MAP3K21, ABL2, FYN, MAP4K4, JAK3, MARK3, HIPK1, FGR, MAPK10, PLK3, PAK3, MELK, MAP2K4, EPHA1, FES, STK24, MST1, PRKX, SIK1, FER, PRKDC, TSSK2, BTK, MAPK3, ACVR2B, PKN2, DYRK3, TTK, EEF2K, CSK, NTRK3, MAP3K1, EIF2AK3, BMPR1A, SYK, PBK, LIMK2, FGFR4, HIPK4, DDR2, PAK4, NEK6, NUAK1, HIPK3, DYRK1B, ACVR1B, HCK, FGFR1, NEK11, FLT3, MAPK1, TEC, PAK5, TLK2, MARK1, MAP3K10, DSTYK, DAPK3, MAP2K2, GRK7, ULK2, EPHA7, GRK4, KIT, MUSK, MKNK2, PAK2, PTK2B, SRPK3, DYRK1A, PRKG2, MARK4, EPHA8, PAK1, MAPK8, JAK2, MAP4K2, EPHA2, CHEK2, BMX, IRAK4, STK39, FLT4, EPHB1, MAP3K20, TXK, PRKCG, RPS6KB2, GRK3, MYLK2, SIK2, PAK6, CAMK2G, TGFBR1, MAP3K5, AKT3, STK26, CLK3, CHEK1, BRSK2, MAP2K1, ACVRL1, SGK2, KDR, CDC42BPA, VRK1, MAP2K7, PTK6, CAMK2A, TYRO3, NTRK1, DYRK2, PLK2, NUAK2
